Source: Rummagene, which extracts columns of genes from supplementary tables. Genes are given as human symbols even where the study used another organism, and not in the table's order.

Genes (1005): AAAS, AAMP, ABCC5, ABCF1, ABHD16A, ABI2, ABT1, ACADM, ACBD6, ACOT13, ACSL3, ACTL6A, ACTR1A, ACTR1B, ACTR3, ACTR6, ADAMTS14, ADD3, ADH5, ADK, AGFG1, AGO1, AGPAT1, AGPS, AIMP1, AK4, AK6, AKAP1, AKAP9, AKIRIN1, AKR1A1, ALDH18A1, ALDH9A1, ALG3, AMD1, ANAPC1, ANAPC16, ANAPC5, ANAPC7, ANKRD13A, ANKRD52, ANKZF1, ANLN, ANO6, ANXA11, ANXA5, ANXA7, AP1S1, AP2M1, AP3M1, APAF1, ARF3, ARHGAP19, ARID2, ARL1, ARL15, ARL5A, ARL6IP4, ARL6IP6, ARLN, ARMC10, ARPC1A, ARPC1B, ARPC2, ARPC3, ARPC5, ASNS, ATF2, ATF6, ATF6B, ATG9A, ATIC, ATP11B, ATP1A1, ATP2A2, ATP2B1, ATP5F1B, ATP5MC1, ATP5MC2, ATP5MC3, ATP5MF, ATP6V0A2, ATP6V0B, ATXN2, ATXN7L3B, B4GALT2, B4GALT3, BAG2, BAG6, BAZ1B, BAZ2A, BCAP29, BDP1, BLTP1, BLTP3A, BRD2, BRIX1, BTAF1, BTF3L4, BUB1, BUD23, BUD31, BZW1, C5orf22, C6orf62, C6orf89, CACYBP, CALCOCO2, CAMK2G, CAND1, CAP1, CAPZA2, CAV2, CAVIN2, CBLL1, CBX5, CCAR1, CCDC71L, CCNA2, CCNB1, CCND3, CCNH, CCNT1, CCNT2, CCT2, CCT6A, CD164, CD2AP, CD63, CDC20, CDC50A, CDC5L, CDC7, CDC73, CDCA7, CDCA8, CDK13, CDK2, CDK4, CDK6, CDKN2C, CELSR2, CENPE, CENPF, CENPH, CEP350, CFLAR, CHCHD2, CHPT1, CIAO1, CIT, CLASP1, CLCC1, CLIC1, CLIP1, CLTC, CMPK1, CMTR1, CNOT11, CNOT2, CNOT9, COA1, COG5, COIL, COLGALT2, COP1, COPA, COPS6, COPZ1, CORO1C, COX5B, COX6A1, COX7A2, COX7C, CPSF4, CPSF6, CRCP, CREG1, CRY1, CRYZ, CS, CSDE1, CSNK2B, CTDSP2, CTPS1, CUL3, CUL7, CUTA, CUX1, CWC22, CYP51A1, DAB2, DARS1, DARS2, DAXX, DAZAP2, DBF4, DCAF17, DCAF6, DCAF8, DCTN2, DDAH2, DDIT3, DDIT4, DDR1, DDX11, DDX18, DDX21, DDX23, DDX39B, DDX50, DDX54, DDX55, DDX56, DELE1, DENR, DEPDC1B, DHCR24, DHX16, DHX29, DHX36, DHX9, DIABLO, DIAPH1, DIMT1, DIP2B, DLD, DLG5, DNAJB11, DNAJC10, DNAJC2, DNAJC21, DNAJC6, DNAJC9, DNM1L, DNPH1, DNTTIP2, DPY19L1, DR1, DROSHA, DTL, DVL3, DYNC1I2, DYNLL1, DYNLL2, E2F3, EBNA1BP2, ECD, ECT2, EDEM3, EEF1A1, EEF1B2, EEIG2, EFCAB14, EHMT2, EIF2A, EIF2B1, EIF2B3, EIF2B5, EIF4A2, EIF4B, EIF4E, EIF4EBP2, EIF4G1, EIF4H, EIF5B, ELF2, ELOVL1, ELOVL5, ELOVL6, EPHB4, EPS15, ERBIN, ERCC3, ERI3, ERP29, ESPL1, ESYT1, EXOSC9, F11R, FAF1, FAM117A, FAM168B, FAM178B, FAM20B, FARSB, FASTKD1, FASTKD4, FBXO9, FCGR2A, FHL3, FIS1, FKBP5, FLOT1, FN1, FNDC3B, FOXJ3, FUBP1, FXR1, GABBR1, GADD45A, GALNT5, GATAD1, GBF1, GCC2, GCLM, GCN1, GHITM, GIGYF1, GLO1, GLS, GLUD1, GLUL, GMNN, GMPPA, GNB2, GNB4, GNG5, GNL1, GNL2, GNS, GOLIM4, GOLPH3, GOPC, GORASP2, GOT1, GPBP1, GPBP1L1, GPD2, GPSM2, GRB10, GSTO1, GTF2H3, GTF2I, GTF3C3, GTPBP2, GTSF1, GUSB, GYPC, H1-2, H2AC11, H2AC6, H2BC12, H3C10, HAT1, HBP1, HDAC2, HDAC3, HDAC7, HECTD3, HECTD4, HERC4, HHEX, HIP1, HIPK1, HK1, HLA-E, HLTF, HMGA1, HMGCS1, HMGN4, HNRNPA1, HNRNPA3, HNRNPH3, HPS1, HS2ST1, HSP90AB1, HSP90B1, HSPA1A, HSPA1B, HSPA4L, HSPB1, HSPD1, HSPE1, IDE, IDH1, IER5, IFRD1, IFT25, IGF2BP1, IGF2BP2, IKZF1, ILRUN, IMP4, IPO11, IPO8, ITGA5, ITGAV, ITPR3, ITPRID2, IVNS1ABP, IWS1, JADE1, JAK1, JMJD1C, JUN, KANSL3, KAT7, KCNK5, KCTD10, KCTD20, KCTD3, KDM2B, KDM4A, KIF11, KIF2A, KIF2C, KIFC1, KLHDC3, KLHL24, KMT2D, KMT2E, KMT5A, KNTC1, KRIT1, KRR1, KRT18, KRT8, LAMTOR4, LANCL1, LARP1B, LARP4, LDB1, LEPR, LEPROT, LETMD1, LIMA1, LIMS1, LMBR1L, LNPK, LPGAT1, LRCH4, LRP8, LRRC41, LRRC42, LRRC59, LRRC8B, LRRC8D, LSM2, LSM8, LTA4H, LUC7L3, LZTS2, MACF1, MAD2L1, MAD2L1BP, MAGOH, MAN1A1, MAP1B, MAP3K20, MAP4K4, MAP7D1, MAPK14, MAPKAPK5, MARCHF7, MAST2, MBNL1, MCCC2, MCM3, MCM6, MCM7, MCRS1, MDC1, MDH2, MDM2, MEA1, MEAF6, MED13, MED13L, MED8, MEF2C, MEPCE, METAP1, METAP2, METTL13, METTL5, MFN1, MGAT5, MGST3, MICU1, MLEC, MLXIP, MMADHC, MMS19, MON2, MPC2, MPHOSPH9, MPZL1, MRPL14, MRPL2, MRPL30, MRPL37, MRPL42, MRPL47, MRPS10, MRPS15, MRPS16, MRPS18B, MRPS23, MRPS24, MRPS27, MRPS30, MRPS5, MRS2, MSH5, MSI2, MTCH1, MTF2, MTMR4, MTREX, MTX2, MVK, MYCBP, MYL6, MYSM1, MZT2A, MZT2B, NAA15, NAA25, NACA, NAMPT, NAP1L1, NASP, NCAPH, NCKAP1, NCKAP1L, NCOR2, NCSTN, NDC1, NDFIP1, NDUFB5, NDUFB8, NDUFS1, NDUFS2, NDUFS5, NEK2, NELFE, NEMP1, NEU1, NFE2, NFE2L2, NFYA, NIBAN1, NIFK, NIPBL, NIPSNAP2, NLN, NME1, NME2, NNT, NOAZFP, NOLC1, NOP58, NR3C1, NRAS, NRDC, NSL1, NSUN4, NSUN5, NUDCD3, NUDT3, NUDT4, NUF2, NUP107, NUP155, NUP37, NUS1, OGA, OGDH, OLA1, ORC1, ORC4, OS9, OSBPL8, OSBPL9, OSTC, OXCT1, P2RY1, P3H1, P4HA1, PA2G4, PABPC4, PAIP1, PAN2, PAPSS1, PARL, PBX2, PCBP2, PCGF5, PCSK9, PCTP, PDAP1, PDCD10, PDCD11, PDCD4, PDK1, PDLIM1, PEA15, PEBP1, PEX19, PFDN2, PFDN5, PFDN6, PGAM1, PGRMC2, PHB1, PHF1, PHF3, PHTF2, PI4K2A, PIK3CA, PIK3CG, PIKFYVE, PIM1, PKP4, PLA2G12A, PLBD2, PLEKHB2, PLK4, PLOD3, PMPCB, POGK, POLD2, POLR2D, POLR2H, POLR2J, POLR2J3, POLR3A, POM121, POM121C, POMGNT1, POR, POU2F1, PPA1, PPA2, PPHLN1, PPIA, PPIE, PPIF, PPIG, PPIH, PPIL1, PPP1CC, PPP1R10, PPP1R11, PPP1R12A, PPP1R18, PPP1R9B, PPP2R5A, PPP2R5D, PPRC1, PPT1, PPTC7, PRDX1, PRDX6, PRIM1, PRKAA1, PRKAB1, PRKAG1, PRKAR2B, PRKCI, PRKRA, PRPF38A, PRPF38B, PRPF40A, PRR11, PRR13, PRRC2A, PRRC2C, PSAP, PSD4, PSMA2, PSMC2, PSMD14, PSMD2, PTGES3, PTP4A1, PTPN11, PTPN12, PTPN18, PURB, PUS7, PWP1, PXN, QSOX1, R3HDM1, RAB35, RAB3GAP1, RAB5B, RABGGTB, RACGAP1, RAD1, RAD54L, RAI14, RALA, RALB, RANBP2, RAP1B, RAP2B, RCC1L, RCSD1, RELN, RESF1, RFC2, RFC4, RFC5, RGL2, RHAG, RHBDD2, RICTOR, RIF1, RIMOC1, RINT1, RLF, RNF10, RNF14, RNF2, RNF220, RNF5, RO60, RPAP3, RPF2, RPL10A, RPL31, RPL34, RPL37, RPL37A, RPL41, RPL5, RPL6, RPL7L1, RPLP0, RPS10, RPS18, RPS24, RPS26, RPS6KC1, RPS8, RRP12, RRP36, RSRC2, RTCA, RXRB, SAP130, SAR1A, SARNP, SART3, SBDS, SBNO1, SCAF11, SCARB1, SCD, SCOC, SCP2, SCYL2, SDHAF3, SDHC, SEC24B, SEC24C, SEC24D, SEC61G, SEC62, SELENOF, SELENOT, SEM1, SEMA4C, SENP1, SENP2, SENP6, SEPTIN7, SERBP1, SERP1, SF3A3, SF3B1, SFT2D2, SH2B3, SH3GLB1, SHMT2, SIKE1, SINHCAF, SKA2, SKIC2, SKP2, SLC11A2, SLC20A1, SLC25A13, SLC25A24, SLC25A3, SLC25A40, SLC29A1, SLC2A1, SLC30A5, SLC35B2, SLC38A1, SLC38A2, SLC39A10, SLC39A7, SLC40A1, SLC48A1, SLC71A1, SLC7A11, SLK, SMAP2, SMARCC2, SMARCD1, SMC3, SMG7, SMIM15, SMIM30, SMIM40, SMN1, SMPD4, SNF8, SNRNP200, SNRPC, SNRPF, SOCS2, SP1, SP3, SPAG9, SPTA1, SREK1, SRF, SRGN, SRI, SRPK1, SRPK2, SRRT, SRSF1, SRSF11, SRSF3, SRSF9, SSB, SSBP3, SSX2IP, ST6GAL1, STARD3NL, STARD7, STAT1, STAT2, STAT6, STIL, STK38, STK40, STXBP3, SUB1, SUCO, SUDS3, SUMF2, SUMO1, SUPT4H1, SUPV3L1, SYPL1, SZT2, TAF11, TAF6, TAF7, TAF8, TAF9, TAGLN2, TAL1, TAOK3, TAPBP, TBL1XR1, TBL2, TDG, TDP2, TES, TET1, TFAM, TFCP2, TFPI, TFR2, TGFBR3, THRAP3, TIMELESS, TIPRL, TLK1, TLK2, TM9SF3, TMBIM1, TMBIM6, TMCO1, TMED2, TMED4, TMED5, TMEM131, TMEM167B, TMEM248, TMEM263, TMEM41A, TMEM59, TMEM63B, TMEM69, TMPO, TNIK, TNKS2, TNPO1, TNXB, TOMM6, TOR1AIP1, TOR1AIP2, TOR3A, TPR, TRA2B, TRAFD1, TRAPPC3, TRIM25, TRIM27, TRIM33, TRIM56, TRIP6, TRIT1, TRMT1L, TROAP, TRRAP, TSC22D2, TSC22D4, TSEN15, TSN, TSPAN14, TSPYL1, TTL, TUBA1A, TUBA1B, TUBA1C, TUBA4A, TUBB, TUT4, TXNDC12, TXNRD1, UAP1, UBC, UBE2D3, UBE2E3, UBE2N, UBE2Z, UBR2, UBR3, UBXN4, UCHL5, UCK2, UFC1, UGGT1, UHMK1, UNC119B, UQCRH, UROD, USP1, USP15, USP24, USP32, USP33, UTP11, UTP18, VARS1, VARS2, VCL, VDAC2, VEGFA, VKORC1L1, VMP1, VOPP1, VPS26A, VPS29, VPS41, VPS52, WAPL, WDFY1, WDR12, WDR33, WDR46, WDR75, WSB2, XPNPEP1, XPO5, XPOT, XPR1, XRCC5, YBX1, YEATS2, YIPF3, YKT6, YWHAG, ZC3H15, ZCRB1, ZEB2, ZFAND3, ZFC3H1, ZFR, ZKSCAN1, ZKSCAN8, ZMIZ1, ZMPSTE24, ZNF3, ZNF318, ZNF326, ZNF385A, ZNF451, ZNF518A, ZNF655, ZNF664, ZRANB2, ZSWIM8, ZWINT
Column: 41420_2022_1189_MOESM3_ESM.xlsx-Sheet1-MARS1
Caption: pathway, and regulation of actin cytoskeleton organization (Fig. 7C). The AML-related genes including NRAS (1p13.**2**)  Supplementary table 2

Genes (297): ACP6, ADAM30, ADAMTSL4, ADORA3, AHCYL1, ALX3, AMIGO1, AMPD1, AMPD2, ANKRD34A, ANKRD35, ANP32E, ANXA9, AP4B1, APH1A, ARNT, ATP1A1, ATP5PB, ATXN7L2, BCAS2, BCL2L15, BCL9, BNIPL, BOLA1, C1orf162, C1orf54, C1orf56, C2CD4D, CA14, CASQ2, CD101, CD160, CD2, CD53, CD58, CDC42SE1, CELF3, CEPT1, CERS2, CGN, CHD1L, CHI3L2, CHIA, CHTOP, CIART, CIMAP3, CRCT1, CRNN, CSDE1, CSF1, CTSK, CTSS, CYB561D1, DCLRE1B, DDX20, DENND2C, DENND2D, DENND4B, DRAM2, ECM1, ENSA, EPS8L3, FCGR1A, FLG, FLG2, FMO5, GABPB2, GATAD2B, GDAP2, GJA5, GJA8, GNAI3, GNAT2, GOLPH3L, GPHRA, GPHRB, GPR61, GSTM1, GSTM2, GSTM3, GSTM4, GSTM5, H2AC18, H2AC19, H2AC20, H2AC21, H2BC18, H2BC21, H3-7, H3C13, H3C14, H3C15, H4C14, H4C15, HAO2, HIPK1, HJV, HMGCS2, HORMAD1, HRNR, HSD3B1, HSD3B2, IGSF3, ILF2, INKA2, INTS3, ITGA10, IVL, KCNA10, KCNA2, KCNA3, KCNC4, KCND3, KPLCE, KPRP, LAMTOR5, LCE1A, LCE1B, LCE1C, LCE1D, LCE1E, LCE1F, LCE2A, LCE2B, LCE2C, LCE2D, LCE3A, LCE3B, LCE3C, LCE3D, LCE3E, LCE4A, LCE5A, LCE6A, LELP1, LINGO4, LIX1L, LRIF1, LRIG2, LYSMD1, MAB21L3, MAGI3, MAN1A2, MCL1, MINDY1, MLLT11, MRPL9, MRPS21, MTMR11, MYBPHL, NBPF10, NBPF11, NBPF12, NBPF14, NBPF15, NBPF19, NBPF20, NBPF26, NBPF8, NBPF9, NGF, NHLH2, NOTCH2, NOTCH2NLA, NOTCH2NLB, NOTCH2NLC, NPR1, NRAS, NUDT17, OAZ3, OLFML3, OTUD7B, OVGP1, PDE4DIP, PDZK1, PEX11B, PGLYRP3, PGLYRP4, PHGDH, PHTF1, PI4KB, PIAS3, PIP5K1A, PLEKHO1, POGZ, POLR3C, POLR3GL, PPIAL4A, PPIAL4C, PPIAL4D, PPIAL4E, PPIAL4F, PPIAL4G, PPIAL4H, PRKAB2, PROK1, PRPF3, PRR9, PRUNE1, PSMA5, PSMB4, PSMD4, PSRC1, PTGFRN, PTPN22, RAP1A, RBM15, RBM8A, REG4, RFX5, RIIAD1, RNF115, RORC, RPRD2, RPTN, RSBN1, RUMY2, RUMY4, S100A1, S100A10, S100A11, S100A12, S100A13, S100A14, S100A16, S100A2, S100A3, S100A4, S100A5, S100A6, S100A7, S100A7A, S100A8, S100A9, SCNM1, SEC22B, SELENBP1, SEMA6C, SETDB1, SF3B4, SIKE1, SLC16A1, SLC16A4, SLC22A15, SLC27A3, SLC6A17, SMCP, SNAPIN, SNX27, SORT1, SPAG17, SPRR1A, SPRR1B, SPRR2A, SPRR2B, SPRR2D, SPRR2E, SPRR2F, SPRR2G, SPRR3, SPRR4, SRGAP2B, SRGAP2C, STRIP1, SV2A, SYCP1, SYPL2, SYT6, TARS2, TBX15, TCHH, TCHHL1, TDRKH, TENT5C, THEM4, THEM5, TIPE2, TMIGD3, TMOD4, TNFAIP8L2-SCNM1, TRIM33, TRIM45, TSHB, TSPAN2, TTF2, TUFT1, TXNIP, UBL4B, VANGL1, VPS45, VPS72, VTCN1, WARS2, WDR3, WDR77, ZNF687, ZNF697
Column: 41420_2022_1189_MOESM2_ESM.csv--Hugo_Symbol
Caption: Supplementary table 1

Genes (996): AAK1, ABCE1, ABHD14B, ABI2, ABTB1, ACAD10, ACADM, ACTR1B, ACTR2, ACTR3, ADAM15, ADAM17, ADAMTSL4, ADAR, ADCY3, ADI1, ADIPOR1, AFF3, AFTPH, AGAP2, AGFG1, AGPS, AHCYL1, AHNAK, AKAP9, AKR1A1, ALCAM, ALDH3B1, ALMS1, ALS2, AMPD2, ANAPC1, ANAPC5, ANAPC7, ANKIB1, ANKRD13A, ANKRD13D, ANKRD34A, ANKRD36, ANKRD36C, ANKRD44, ANKRD52, ANO6, ANP32E, AP5B1, APAF1, APEH, APH1A, APPL1, ARF3, ARF4, ARHGAP15, ARHGAP25, ARHGAP30, ARHGAP9, ARHGEF17, ARHGEF2, ARHGEF3, ARID1A, ARID2, ARIH2, ARL5A, ARL6IP5, ARMC8, ARMH1, ARNT, ARPC2, ARPC3, ASH1L, ASPM, ASXL2, ATAD2B, ATF2, ATF6, ATF7, ATG2A, ATG3, ATG9A, ATIC, ATL2, ATL3, ATP1A1, ATP1B3, ATP2A2, ATP2B1, ATP2B4, ATP2C1, ATP5F1B, ATP5MC2, ATP5MC3, ATP5PB, ATP6V0A2, ATP6V0B, ATP6V1A, ATP8B2, ATR, ATXN2, ATXN7, ATXN7L3B, AUP1, B3GNT2, BANF1, BAP1, BAZ2A, BAZ2B, BBX, BCL11A, BIN2, BIRC6, BLTP3B, BRI3BP, BTF3L4, BTG1, BTG2, BTN3A1, BTN3A2, BZW1, C1orf162, C2CD3, CAD, CALCOCO1, CALM2, CAMKK2, CAND1, CAPG, CAPN1, CAPZA1, CASP10, CASP8, CBLB, CBX5, CCDC14, CCDC88A, CCDC88B, CCDC93, CCNL1, CCNT1, CCNT2, CCT2, CCT3, CCT4, CCT7, CD244, CD302, CD34, CD46, CD47, CD48, CD52, CD53, CD55, CD63, CD84, CD96, CDC42EP3, CDC42SE1, CDCA7, CDK6, CDV3, CEBPZ, CEBPZOS, CEP68, CEP85, CEPT1, CERKL, CERS2, CERS5, CERS6, CFL1, CFLAR, CGGBP1, CHD1L, CHKA, CHMP3, CHST11, CHTOP, CIAO1, CLASP1, CLDND1, CLIP1, CLK1, CLK2, CMPK1, CNBP, CNNM3, CNOT11, CNOT2, CNOT9, CNPPD1, COL24A1, COP1, COPA, COPB2, COPG1, COPZ1, CORO1B, CORO1C, COX7A2L, CPA3, CPSF3, CPSF6, CPSF7, CPT1A, CREB1, CREG1, CRTC2, CS, CSDE1, CSRP1, CTBS, CTDSP1, CTDSP2, CTNND1, CTSS, CTSW, CUL3, CXCR4, CYBRD1, CYP20A1, CYTIP, DAP3, DARS1, DAZAP2, DBI, DCAF1, DCAF6, DCAF8, DCP1A, DCTN1, DCTN2, DDB1, DDX1, DDX18, DDX23, DDX54, DENND1B, DENND4B, DENND6A, DENR, DGKA, DHX30, DHX36, DIP2B, DMAP1, DMTF1, DNAH1, DNAJC10, DNAJC13, DNMT3A, DNPEP, DNTTIP2, DOCK10, DPF2, DPYD, DR1, DRAM2, DSTYK, DTX3L, DUSP6, DYNC1I2, DYNLL1, DYSF, EEA1, EEF1B2, EEIG2, EFCAB14, EHBP1L1, EHD1, EIF2A, EIF2AK2, EIF2B1, EIF2D, EIF4B, EIF4E3, EIF5B, ELK3, ELK4, ELOVL1, EML3, EML4, ENSA, EPC2, EPS15, ERCC3, ERP29, ESYT1, F11R, FADS1, FADS2, FAF1, FAM111A, FAM168A, FAM168B, FASTKD1, FAU, FBXO11, FBXO41, FCER1G, FCGR2A, FCGR3A, FDPS, FERMT3, FLNB, FOSL2, FOXJ3, FOXN2, FOXP1, FTH1, FUBP1, GANAB, GATA2, GATAD1, GATAD2B, GBP2, GBP4, GCA, GCC2, GCN1, GEN1, GFI1, GFPT1, GIT2, GLIPR1, GLS, GMCL1, GMPS, GNAI2, GNAI3, GNL3, GNPTAB, GNS, GOLGB1, GON4L, GORASP2, GPBP1L1, GPD2, GPX1, GRK2, GSK3B, GSTP1, GTF3C2, GTF3C3, GYPC, H1-10, H2BC21, HACD2, HADHA, HADHB, HAL, HAT1, HCLS1, HDAC7, HDGF, HEATR5B, HECTD3, HECTD4, HELB, HEMK1, HIPK1, HK2, HLA-A, HMGN2, HNRNPA1, HNRNPA3, HPCAL1, HSP90B1, HSPD1, HYCC2, IDH1, IFI16, IFT122, IGSF10, IKBKE, IKZF2, IL6R, ILF2, IMMT, IMPDH2, INO80D, INPP4A, INTS3, IP6K1, IP6K2, IPO9, IRAK3, IRAK4, ISG20L2, ITGA4, ITGA5, ITGA6, ITPRID2, ITSN2, IWS1, JAK1, JTB, JUN, KANSL3, KCMF1, KDM2A, KDM2B, KDM3A, KDM4A, KDM5B, KHDC4, KIDINS220, KIF21B, KLF7, KMT2D, KMT5B, KNTC1, KPNA1, KRIT1, KRR1, LAMB2, LANCL1, LAPTM4A, LARP4, LEPROT, LETMD1, LIMS1, LIX1L, LMBR1L, LMNA, LNPK, LPIN1, LPXN, LRIG2, LRP1, LRP5, LRP8, LRPPRC, LRRC41, LRRC58, LRRC8C, LRRC8D, LTA4H, LTAP1, LTBP3, LYZ, MACO1, MAN1A2, MAP3K11, MAP3K2, MAP3K20, MAP4, MAP4K2, MAP4K4, MAPKAPK2, MAPKAPK3, MAPKAPK5, MARCHF7, MARK2, MARS1, MAT2A, MBD4, MBD6, MBNL1, MCFD2, MCL1, MCM2, MCM6, MDH1, MDM2, MDM4, MED13L, MEF2C, MEF2D, MEIS1, MEN1, METAP2, MFF, MGAT5, MGLL, MIER1, MKNK1, MLEC, MLXIP, MMADHC, MNDA, MOB1A, MOGS, MON2, MOV10, MPEG1, MPHOSPH9, MPV17, MPZL1, MRPL3, MRPL37, MRPL42, MS4A3, MS4A6A, MS4A7, MSH2, MSH6, MSL2, MSRB3, MTA2, MTF2, MTFR1L, MTHFD2, MXD1, MYL6, MYSM1, NAA25, NAA40, NAA50, NAB1, NABP1, NACA, NADSYN1, NAGK, NAP1L1, NASP, NAV1, NBAS, NCKAP1L, NCKAP5L, NCOA1, NCOR2, NCSTN, NDC1, NDUFS1, NDUFS2, NDUFV1, NEK7, NEMP1, NFE2, NFE2L2, NFKBIZ, NISCH, NIT2, NMI, NOP58, NOTCH2, NR2C1, NR4A2, NRAS, NRBP1, NRDC, NRXN2, NSUN4, NUCKS1, NUP107, NXF1, NXPE3, OAS2, OAS3, ODC1, ODF2L, OLA1, ORAI1, ORMDL1, OS9, OSBP, OSBPL8, OSBPL9, OST4, OTUB1, OTUD4, P2RX4, P3H1, PA2G4, PACS1, PAN2, PARP14, PARP15, PARP9, PATL1, PBRM1, PBXIP1, PCBP1, PCBP2, PCNP, PCNX3, PDE12, PDE4B, PDIA6, PDK1, PEBP1, PFDN5, PI4KB, PIK3CB, PIKFYVE, PIP5K1A, PITPNM1, PKN2, PKP4, PLBD2, PLEK, PLEKHB2, PLEKHO1, PLXNC1, PLXND1, PNKD, POGK, POGZ, POLA2, POLR1A, POU2F1, PPFIA1, PPHLN1, PPIG, PPM1B, PPM1G, PPP1CA, PPP1CB, PPP1CC, PPP1R12A, PPP1R12B, PPP1R15B, PPP1R21, PPP3R1, PPP4R2, PPP4R3B, PPP6R3, PPTC7, PRCC, PRDX1, PRDX6, PRKACB, PRKAR2A, PRKCD, PRKD3, PRPF19, PRPF3, PRPF38A, PRPF38B, PRPF40A, PRR13, PRRC2C, PSD4, PSMA5, PSMB4, PSMD4, PSMD6, PSME4, PTBP2, PTCD3, PTGES3, PTPN11, PTPN18, PTPN22, PTPN23, PTPN7, PTPRC, PUM2, PUS7L, PXK, PXN, PYGO2, QARS1, QRICH1, R3HDM1, R3HDM2, RAB10, RAB1A, RAB1B, RAB21, RAB3GAP1, RAB5B, RAB6A, RAB7A, RABGAP1L, RABGGTB, RAD54L2, RALB, RANBP2, RAP1A, RAP1B, RASA2, RASGRP2, RASGRP3, RASSF1, RASSF3, RASSF5, RBM14, RBM15B, RBM19, RBM5, RBM6, RBM8A, RBMS1, RC3H1, RCSD1, REL, RELA, RELT, RETREG2, REV1, RFX5, RFX8, RHEX, RHOA, RHOB, RIF1, RILPL2, RMND5A, RNF10, RNF11, RNF115, RNF123, RNF144A, RNF149, RNF220, RNF41, RNPC3, RNPEP, ROCK2, RPAP2, RPL24, RPL29, RPL31, RPL37A, RPL41, RPL5, RPL6, RPLP0, RPN1, RPRD2, RPS26, RPS27, RPS27A, RPS6KA1, RPS6KA4, RPS7, RPS8, RRM2, RSRC2, RSRP1, RTN3, RTN4, RYBP, S100A10, S100A11, S100A4, S100A6, S100A8, S100A9, SAMD9, SAMD9L, SAP130, SARS1, SART1, SART3, SBNO1, SCAF11, SCAMP3, SCAP, SCARB1, SCP2, SCYL1, SCYL2, SDHC, SEC61A1, SELENOF, SELENOI, SELENON, SELENOT, SELL, SELPLG, SEMA4A, SENP7, SERBP1, SERP1, SERPING1, SERTAD2, SETD1B, SETD2, SETDB1, SF1, SF3B1, SF3B2, SF3B4, SFT2D2, SH2B3, SH3BGRL3, SH3GLB1, SHC1, SHISA5, SHMT2, SIKE1, SIPA1, SLC11A1, SLC11A2, SLC15A2, SLC16A7, SLC1A4, SLC20A1, SLC25A3, SLC25A36, SLC25A40, SLC25A44, SLC2A1, SLC30A7, SLC35F5, SLC38A1, SLC38A2, SLC39A10, SLC3A2, SLC40A1, SLC43A3, SLC45A3, SLC71A1, SLC8B1, SLMAP, SMARCC1, SMARCC2, SMARCD1, SMC6, SMG5, SMPD4, SNRNP200, SNX17, SNX27, SORT1, SOS1, SP1, SP3, SPPL3, SPTA1, SPTBN1, SRGAP2, SRSF11, SRSF7, SRSF9, SSB, SSBP3, SSH1, SSR2, SSR3, SSRP1, STAB1, STAG1, STARD7, STAT1, STAT2, STAT6, STIP1, STK17B, STMN1, STRIP1, STRN, STXBP3, SUCNR1, SUCO, SUDS3, SUPT7L, SYVN1, SZT2, TAGLN2, TANK, TAOK3, TASOR, TBC1D10C, TBC1D15, TCIRG1, TENT5C, TESPA1, TET3, TEX261, TFCP2, TFDP2, TFG, TFPI, TGFBRAP1, TGOLN2, THADA, TIA1, TIMELESS, TKT, TLK1, TMBIM1, TMBIM6, TMCO1, TMED2, TMED5, TMEM109, TMEM127, TMEM131, TMEM138, TMEM214, TMEM50A, TMEM59, TMEM87B, TMF1, TMPO, TMSB10, TMT1A, TMX2, TNS1, TOMM70, TOPBP1, TPCN1, TPCN2, TPM3, TRAK2, TRAPPC12, TRH, TRIM33, TRIP12, TSN, TTC7A, TTF2, TTL, TTLL4, TTN, TUBA1A, TUBA1B, TUBA1C, TUT4, TXNDC12, TXNIP, TXNRD1, U2SURP, UBA3, UBA7, UBAP2L, UBC, UBE2L6, UBE2N, UBE2Q1, UBE3B, UBR3, UBXN1, UBXN11, UBXN4, UCK2, UCP2, UFC1, UGGT1, UGP2, UHMK1, UNC119B, UNC93B1, UQCRC1, UQCRH, USF1, USF3, USP1, USP15, USP19, USP24, USP33, USP34, USP39, USP4, UXS1, VAMP8, VAV3, VEZT, VPS29, VPS37B, VPS51, WASHC4, WDFY1, WDR12, WDR33, WDR43, WDR6, WDR75, WDR82, WIPF1, XPO1, XPOT, XRCC5, XRN1, YBX1, YIPF4, YPEL5, YWHAQ, YY1AP1, ZBTB11, ZBTB37, ZBTB7B, ZC3H11A, ZC3H15, ZDHHC17, ZDHHC5, ZEB2, ZFC3H1, ZFP36L2, ZFP91, ZKSCAN8, ZNF142, ZNF148, ZNF326, ZNF385A, ZNF638, ZNF644, ZNF664, ZNF687, ZNF740, ZRANB2, ZXDC, ZZZ3
Column: 41420_2022_1189_MOESM4_ESM.xlsx-Sheet1-Unnamed_0
Caption: cells, we found the number of genes on eccDNAs of AML was close to **3**  Supplementary table 3

Paper: PMC9519993
